Gene lists read by software from the paper's tables and supplementary files (Rummagene). Names were converted to human gene symbols, whatever the organism studied; row order is not kept.

Genes (1446): SEMA4C, F2R, PSMB8, AGTR1, MUC4, PDE11A, APOBEC3G, TBXT, CHERP, SPESP1, FLG, TWIST1, DCC, SOD1, LAMB1, EPOR, CACNA2D1, HYAL2, RPS29, RHOA, TLR4, KIF20B, DISC1, ARFGEF3, SNRPD3, SYCE1, MOV10L1, FIP1L1, PARD3, PNLIPRP2, EGLN2, GPD1, SPP1, H2BC13, ADSS1, CD44, CDC16, LRP8, OR2D2, ITGA6, CST9L, IGHMBP2, CRY2, ALDH3A1, PRKG1, KRT15, KCTD12, EPHA8, FSTL1, PTPRJ, CD86, TAF5L, ROM1, SPTAN1, DMRT2, SLC7A7, RBPMS, NEK1, UBAC2, GPR4, CGGBP1, ADAMTS9, TRIM24, UBC, RFWD3, SPP2, SLC6A20, ANPEP, CFL1, CD8B, GLI3, YWHAG, PTGER4, HMGCR, FSCN3, HOGA1, STK25, C8G, P2RY4, ASB4, PPARGC1A, TRDMT1, BCL2, LRP5, CLCN3, SPRED1, DPYSL5, WDR46, ITGAV, SLC8A1, AP1B1, RAP1B, IL17RA, HCST, CORO1B, RAPGEF3, HIPK2, RAP2B, WNT6, CRYBG2, PEX19, CLEC4E, CNOT8, PRMT9, APOBEC3C, NPEPPS, ORMDL3, RIMS4, FAM216A, HDAC7, ZMYND15, DRD4, FERMT2, DHX35, SLC6A3, USP17L2, RING1, MTMR7, MARCKS, GCHFR, NKX3-1, KIDINS220, AKR1C1, CAV1, RHCG, FSHB, IL23A, HAMP, RPH3AL, CLSTN3, STC2, GCNT4, NLK, MED30, TMEM178A, FMR1, DDX4, SULF2, SLC25A5, ACER2, CHD7, CACNA1A, PRKAR1A, SMARCB1, AGFG1, CLASP2, HTRA2, TSC2, GSK3B, SCIN, RDX, GTF2H1, SLC18A1, PRAG1, FZD7, ACTN4, RPS6KB2, UIMC1, FLOT2, CD27, TXNIP, PSEN1, BMP7, DRD3, ERCC3, RPS14, CCNH, ANXA3, FAP, COCH, SEC63, VAX2, ABCB4, CLN8, SPHK1, NRP1, GLI2, JUP, HIP1, RALB, OR52A5, ESRRA, CCP110, OGDH, GATA2, CACNA1I, MED13, CREG1, COL5A1, PHGDH, MMP1, PPY, AGPAT5, PRDM5, LSM10, THOC2, DPM2, SRSF4, GSN, MMP15, SLAMF1, NR2C2, SCNN1B, TMEM129, TIGAR, PKM, GP1BA, ITGB1BP1, MORF4L1, MASTL, SLC27A6, ARF1, PTAFR, TJAP1, SUV39H1, TXK, ATP6V1C1, ARFGEF1, VSX1, POTEE, NPR1, CEP41, TERF1, ARID1A, DBN1, RBL2, CAPN3, KCNH7, CCN2, GRIN3B, AXIN1, DLX5, GAD1, CYP2S1, SCAMP5, PDE7B, ABCA13, GRIA3, ADCK5, PLCB3, SBF2, MC3R, RPL41, GNG13, GSK3A, POLH, ATRX, COX4I1, ATP1A2, IFT140, CLIC2, SIRT2, GAPDHS, SOX9, IL4R, PIP5K1C, ZBTB35, TMBIM6, AGO2, TREM1, LEF1, WNT11, CACNG4, KCNB2, SAE1, SLC26A9, HLA-DOB, NCK2, NR4A3, ATP13A3, WBP2NL, PPEF2, PLPP3, EREG, CEP135, AURKA, LCK, DLG4, DLG3, MAP1S, APOC1, PRG3, CEP126, ALAD, SEC14L2, PSME2, APOH, MSTN, GYG1, MOGAT3, SESN2, NT5C, GSTK1, RAB33A, PRAMEF11, SLC46A1, PPFIA4, PCSK6, RAP2A, APP, LRRK2, OTOGL, CDC42, UBE2D1, NCAM1, NLGN1, SRSF5, RPL13A, CD226, PIKFYVE, PSMD7, DACT2, CTLA4, SLC35B4, CAMK2N1, NPM1, CHADL, FABP4, RER1, CYP27B1, ARHGAP32, CXCL10, TSSK6, ITGB1, CPA3, STARD10, GAD2, REST, WDR81, CACNG3, OTULIN, SYK, PRMT1, SHH, RANBP1, TERB1, GJA1, RPLP1, NFE2L2, PRELID3A, CRIPTO, STOML2, MYLK, ATP1A3, PRPF19, NEK2, COL16A1, KLB, FAT4, EYA3, MBP, SMC6, PTPRO, DNAJA3, PIPOX, CXCL12, MPC2, PDE4C, ARL6IP5, PIGU, ADRB3, CNKSR2, GADD45A, NECAP2, BMP5, DCN, PI4K2B, B2M, TMIGD2, S100B, MEIS1, PIWIL1, SPOCK1, SYT11, LEP, POLD1, ID1, HCK, C2CD2L, UMOD, PDE9A, TAF7, PTPRC, CACNA1H, CX3CL1, EGFR, DTX3L, UGDH, PDGFA, DVL1, ARX, BAG5, MYL9, ELF5, MTCL1, OSBPL5, SLC7A1, BLOC1S6, CSRP3, FBXW11, HCAR2, PRKN, LEMD2, BANK1, KNL1, PLXND1, AP2B1, SHANK1, LYZL4, FMN1, BMP4, CATSPER3, CASK, SDF2, PRKCE, ATP7B, NUP153, AAK1, VCP, VASH1, MECP2, EDN1, E2F8, LRRN3, H2BC18, STX3, LAT, BEST4, DCXR, FSD1, CDK6, RHOH, CEACAM5, AMT, CSNK2A1, PRKCB, MVB12B, PRKAA2, SYT2, RBBP4, CCT4, PDK2, UQCRH, VPS4A, PPP1R9B, TADA1, CNR1, ACTA2, NEDD8, PPP2R5C, H3C12, NID2, TBC1D2, TMC2, CCL1, CALM2, RAF1, ESCO2, PSMD10, RNF8, SOX6, FOXC2, PIK3C2A, OLFM2, CDC42EP2, NQO1, DTX1, RPS6KA5, PALS1, MEGF10, NDUFA13, NDUFS3, GNG5, CIB1, MALT1, H2BC5, CHRM1, FANCM, NALCN, POLR2D, MON2, STRAP, GLUL, FOXC1, CDYL, ATP6AP1, SLC16A9, NDUFA9, ANGPT1, PARP1, FOXP3, ABL1, DVL3, ZFYVE27, NEFL, HDAC9, RFFL, GOLT1B, PPP3CA, SPTB, APOA2, NR1H4, MEF2A, WNT3, PMPCA, VEGFB, XBP1, NAPEPLD, ABRA, MTERF4, CTPS2, CACNG6, PRDM2, PHOX2B, KCTD13, FARS2, TEAD3, PALM, EIF4A1, CELF1, SOS1, YWHAZ, FGF21, UXT, UBA52, GP1BB, MYL11, PTEN, PIK3C3, GNAS, UPP1, MRPL38, AKR1D1, WNT8B, B9D2, RB1, IRS1, TKFC, TAF12, TRIOBP, OR5C1, CLIC1, ISL2, CCT6A, GABARAP, ADAMTS18, CDK1, UBA7, ZSCAN21, CAMK2D, MTA2, KANK1, GSTM3, ADORA2A, GDNF, AKAP5, CHMP1A, POFUT1, GOSR1, ATP13A1, GART, QPRT, OCSTAMP, GHRH, AMN, SCRN1, SKA3, PGC, STX1A, IRS2, SYNE1, MMP16, TDO2, RHOT2, SPTBN2, NDST1, CR1, TNFSF11, SDHAF2, MT3, MEIOB, GHR, CEP120, ACOT7, VTA1, TEAD4, CRMP1, TMEM163, PIK3R4, SEC22A, BAX, PPEF1, RGS2, CCNB1, IQGAP1, WASF2, EFNA5, BCHE, KCNAB2, SLC16A10, ST6GALNAC5, SLC51B, CLEC7A, TGFB3, MAPKAPK5, IPO5, IFT54, CNTD1, PPARD, DLC1, SCP2, PSRC1, HLA-B, PIK3CA, SLC6A8, BIRC2, SAA1, ARRB1, PRPF3, PADI4, VAV3, DDB2, GAL, IFNGR2, MED1, JPH1, ADGRV1, RASA3, WDR24, KRT2, SASH3, MICB, CXADR, JAG1, SDCBP, KCNRG, MED15, NR2F6, NACA, NUDT9, RAE1, PDPN, TOR1AIP1, RPS27A, PNN, RNF19A, SLC36A3, MAPK3, WDR35, FPGS, OAS1, GABRG2, SERPINA6, MLIP, HMX3, HTR1F, EFNA1, VCL, COX15, APBA2, GUCA2B, CACNA1S, P2RX4, RHBDD1, TLR1, KRTAP19-1, ANGPTL3, UGT2B28, BMP6, AGXT, EDNRB, SPTLC3, TEKT3, CYBB, PLK2, COL6A1, ROMO1, HMOX1, QKI, SRPK2, IRF7, STAM, ITGB3, TGFB2, TNFRSF14, LALBA, CAPN8, FGG, CHEK2, ERCC1, ULK2, SPATA7, KCNN4, PSD2, ANKRD27, PAK1, FAN1, SMS, NEBL, ZNF324, MME, RNASE12, SLC12A2, ATP8B3, DACH1, ABL2, TXNL4B, CARD11, TAF1, CPAP, PDK3, MRGPRD, TMEM59, NLRC4, MPHOSPH10, RDH10, FNTB, DNAJC2, SLC44A5, VPS33B, HRAS, NECTIN1, STT3A, HDAC3, SMAD7, RETSAT, BBS4, YBX1, LIF, MAD1L1, MAG, PHF23, NPSR1, RRAGC, RPL26, HTR2A, GPER1, SEMA3G, ADAMDEC1, ESRRG, PDSS1, DDIT3, GTSE1, SLC11A2, INPP5F, CACNA2D4, ASPG, KCNN1, CAPRIN1, ICAM1, STAT5B, HAVCR2, AP1G1, STAG1, MYL12B, NSDHL, SMAD3, RAB10, KCNK7, VIPR2, MAGI2, ENPEP, CELF6, PSMD5, CDK19, FOLR1, GLS2, LACRT, SKP1, CAMK4, GRIN2C, NTN1, C4BPB, SORBS2, CCNT2, SMC1B, TEX15, THY1, EGF, SWSAP1, JAK2, CD55, PTK2B, AP4B1, OXT, SELP, EFNB3, TRIM5, GPI, TAS1R3, HIF1A, PREX1, TSG101, RAC3, NDUFS4, MAP2K2, MSX2, LRP4, FOXF1, CD9, CLIC4, PAPLN, SLC25A24, ME1, IFNA10, CSNK2A2, LGALS1, FXYD1, ACOT1, RALGPS2, PRELP, HBE1, TGFBR2, PRKCZ, RPL18, PSMB1, CCNA2, P3H1, APBB2, MAD2L1, PROS1, MAST2, SFRP4, H2BC15, AP1S1, CCDC47, MPV17L, LGALS9, GGT5, CALCR, KRT1, FGFR2, SLC23A2, FGF1, CTNNB1, PPP2R1A, ANKRD11, TBC1D16, PARL, PIGC, NAPA, NUP62, NKX2-6, H4C12, ASPSCR1, PDGFRA, DAXX, HOXC8, PCBD2, ABCB9, RPL29, HPCA, DAPK2, TRIP6, DNMT1, HFE, CD300A, SNRPF, KCNIP4, PLCE1, PKHD1, MDGA1, FZD1, PTPN2, OPRK1, TRIT1, CHRNA1, RBMX, BDKRB2, PSMB11, OR4K3, WAS, TARDBP, MED27, SERINC1, RGS1, ALDH5A1, HTR2B, ETS2, PINK1, KIAA0319, RASSF2, TBX15, MAP4, EIF2D, TRPS1, PKD2, SLC36A4, NPHP3, BCL6, PLAU, IFI16, INS, GJA5, LMLN, OCRL, RGS11, MMP14, TBP, EXOSC4, EXT1, SNCB, UBE3C, CABP1, KHDRBS1, VAMP7, RPS19, HES1, IHH, ATP11B, RBSN, MRE11, FOS, CACNG8, SYT7, SMG6, CENPF, JPH2, CDK5, ELN, TH, UFD1, GNB1, RYR2, IL1B, STX12, RPL28, DNM1L, PEX7, GOLGA2, KCNK17, POLE3, ITPR3, YTHDF1, FGD5, PTPA, MDGA2, IL15, MYB, PTPN6, ADD3, POLR2K, CDC45, LDLRAD4, PLBD1, DHX34, AGTR2, TNIP2, CEP57, CLDN20, HEXA, CDC14C, EHMT1, MS4A2, TRPC3, CNR2, NOTCH2, ATP2B4, CHRND, MACROH2A2, SIN3B, METTL14, H3C8, IDH3B, RCC2, TPGS1, MAP2K4, HOXD10, NEURL1, CDH5, PRDM1, CACNB2, ABHD10, EGR3, ACE2, INPP4A, BCOR, GAS6, LRTOMT, USP28, NRAS, APC, FOXO3, RANBP3L, CRKL, EMX1, CHI3L1, PROP1, GPR3, RPS15, TAF4B, ITGB5, PHKG1, FASLG, PIK3CG, HLA-DRB1, ZDHHC18, CALR3, HNMT, RNPEPL1, IRAK1, KCNIP1, CLDN7, PRKD1, TFRC, ZNF175, RABEP2, CALY, PSMA7, MAPKAP1, RANBP2, PDE4B, H3-3A, CDAN1, KRT75, LYN, RPS6KB1, DICER1, MT-ND5, SERPINE2, EP300, FGF5, VEGFA, GNB4, NDUFS7, MTPN, CALR, HSPA8, KRIT1, AKAP6, TNFRSF1A, ST6GALNAC6, KCNC1, KATNAL2, RAMP1, HOXD13, PROX1, CISH, IFITM3, NUP160, CSNK1A1, RAB4A, PML, CCNC, MYBL1, CAST, COL3A1, RNF168, SLC25A3, CENPE, CALM1, COL4A2, FABP9, RNASE4, TFAP2A, DNM2, MRPL16, CELA3A, PRLR, PDS5B, KYAT3, RAB30, KLHL33, ART3, OGFOD1, RAC1, COX8A, TRIAP1, HOXA9, TACR1, KIT, NCK1, CASQ1, MRPL49, ZPR1, SLC30A1, PTPN11, NCOA4, AKT1S1, AREG, PRNP, APOD, DLL1, DMTN, FGF7, PYCARD, SYT17, ABCD1, CYP26C1, IL36B, RNF112, FEZ2, GBP2, DRD2, SLC24A5, PIAS1, INHA, WDR77, AARS1, SLC27A1, KPNB1, REEP4, CDKN2A, APOA1, NDUFAF1, ARHGEF2, TCEA1, IL17RD, JUNB, ENO1, SH3YL1, CCL7, ELF4, DHTKD1, PDE4D, APCS, ADH4, SSTR2, GREM1, HAND1, NTRK1, DUSP12, GRM1, TG, ANAPC10, KITLG, NDRG1, DPYSL4, PCYT1B, H2AC11, RNF146, SNW1, C4BPA, PSMA4, SPTLC2, H3C10, VASP, HNRNPK, DUOX1, FEM1A, CASP3, SOX1, UCHL1, PDK1, SLC5A8, RTL10, MAPKAPK2, TRIO, JAML, CEP89, SETD1A, TRIM54, ONECUT1, HEXIM2, SNRPD1, ANXA2, EHD2, VPS25, STAP1, MAGEL2, PARP10, CTRB1, GATA3, PDCD4, UBQLN4, ATP5F1B, OR2T12, PLCG2, SIGLEC15, SMC5, KCNJ1, ID2, TXNDC17, TERT, CDH4, PTGR1, PDXK, CD3G, IL10RA, LTC4S, DUSP9, LPCAT4, TMEM170A, RNPS1, ATP6V1G3, MDM2, ACAD9, BDH1, PDCD2, SFN, NTSR1, ABI1, IL21, WEE1, OTOF, ACHE, WNT3A, ADA2, SPRY2, IL33, NT5DC4, DYNLRB1, CALM3, SIRT1, PIK3R5, ELMOD3, CHRNA9, TRIM10, STX4, CPT1B, CCL5, EPS8, ATP6V1G1, COL18A1, CEP164, F10, PPP1CC, GJB1, RPS6KA3, ANO6, GNAT1, DR1, SLC15A3, USPL1, CYP1A2, BLM, PRCP, SHANK3, SLC9A4, PGAM4, RASGEF1C, HLA-A, ESR2, NLE1, ANK2, JPH3, PEX5L, TMIE, PURA, ACOX1, OBSL1, SLC25A31, AQP2, EZR, SYT12, PLA2G7, CLU, NR6A1, MCF2, SNPH, MTHFR, SH3BGR, BUB1B, CTNNBIP1, NDFIP1, LEPR, SNX33, CKAP5, SRC, FNTA, SLC12A9, NBN, WARS2, PLA2G6, DUSP22, NLRP1, PPFIA3, DDRGK1, ALDH1A3, MED4, ARHGEF10L, SLC38A2, ZNF385A, EN1, KIF3B, RYR1, EMX2, PAFAH1B1, GPRC5B, DCUN1D3, IL7R, PARD6A, SH3RF2, HES5, CLEC3B, LAMTOR1, BMPR1A, TCF15, G6PD, MMS19, BPIFB1, ITGA8, RAB8A, FGF9, EPHA4, LRG1, POLG2, SIX5, MYOD1, CNOT1, IL18R1, SLX4, TPI1, ADA, PPP2R5B, SYNCRIP, RBX1, TRIM9, DSEL, TEC, POLR3F, ALX1, DNAJC15, DACT1, PPIF, PGLYRP1, PAXIP1, ALDH7A1, PSME1, VSIG4, PHACTR4, NTRK2, MAPK14, C2CD3, TOX2, AURKAIP1, CLIC3, CXCR4, SOHLH2, NRARP, EFNB2, LZTS2, ACACA, B4GALT2, TUBA1B, PRTFDC1, NDC80, BRK1, DRAXIN, PAWR, EML1, SNCA, P3H4, PDP2, CHKA, RPL35, H3C4, SNX14, CCT7, PDX1, PLK3, RPL37A, ARHGAP31, IL4, RHO, WNT2, KCNE1, UBE2V1, IL24, CDKN1B, NKX6-2, PDE6C, RIMS2, PKP4, SFTPA2, KCNG3, ALCAM, PYCR1, RAB27A, HADHB, GNPDA1, GRIK3, ASIC1, MAP2K6, BTC, FASN, PSMB10, CSPG4, ZNF148, GRIN2D, OR10Q1, TMSB4Y, DRC1, CDH2, HSPH1, ZNF746, VNN2, MAP2K1, HDAC6, MTCL2, LIPA, NKX1-1, IFI6, RAPGEF2, RPL13, KASH5, SRSF2, NDFIP2, ECT2, F2, F11R, CLDN22, FYN, HSP90AA1, CUL3, BTRC, IKBKB, PKP2, PSMA8, SPATA18, RNF170, TBL1X, ITPR2, PTGES2, POLR2C, DDX20, ECE1, MITF, METAP1, PSMB2, STC1, TIMP2, H1-5, PDPK1, PPP1CA, CSF1, CCL21, KLF4, FLNA, CRTC1, SLC2A4, EMG1, SDHC, TP53, IFNA14, PDK4, IGF1R, TOB1, RPLP2, SECISBP2, TBC1D9B, TBC1D10C, DIS3L2, FGF23, NUP58, NOS1
Column: pone.0200003.s006.txt--Unnamed_96

Genes (1455): TMEM161A, NOL6, CDT1, IFT52, RIMKLA, RNF207, H3C8, MAPK8IP3, RNF14, TRIM6, SLC22A4, AARS1, TAC1, THY1, RETSAT, USP10, TSPY2, AP5M1, KCTD17, UBE2J1, MTFMT, MICA, IHH, GPM6A, NAP1L1, LCE1B, CSF3, VPS4A, MAPK1, RERE, MAML3, GABRR3, PSMA5, CGA, DSG4, FKBP15, MT3, IFNG, SIRT7, AKAP13, SCAMP1, DYNLRB1, UBA6, TNFSF14, STAM, KIF16B, UBR5, ATP2B4, CASK, SPP1, PDIA6, WNT16, IRAK1, PMVK, FGF18, IGF1, SNRPG, GM2A, HLA-C, MPP2, CDKN1A, SEMA7A, TBC1D5, NDUFA7, ARC, PPP4R1, NME9, RNF31, TBC1D4, GPX5, GJB4, IRS1, STXBP3, FZD4, FRS2, GRIK3, VAMP7, MET, IL7R, CALCOCO1, CTBP1, PDE3B, SYN1, FGFR2, METTL3, APP, BMF, RNF222, LAMTOR4, RBFOX3, PER1, SELENOI, HS6ST2, RAD51C, SRSF2, APOA1, ATP2A3, NPVF, MT-ND5, HEXB, IL12A, SSNA1, DGKZ, AP2S1, NPPB, KCNC2, CFH, RPS24, ARHGEF26, RPS3, RYK, SHOC2, MRPL23, ECRG4, SIAH2, COL11A1, IST1, EPHA7, DROSHA, H2AX, MYO1D, LGR4, FBXL7, HOXD10, ALK, TECTA, PRC1, LYN, MAPKAP1, TRIM8, VWC2, CD83, CMKLR1, GABBR2, AGPAT2, C1QC, JUP, LGALS1, TNFAIP3, SNAPIN, PIP5K1A, GABRB2, PPP5C, IL31RA, SEC13, NCAM1, RGN, MNS1, STRC, ACADL, NUP35, HLA-DQB1, EDN3, HIF3A, SKP2, ERRFI1, IDH2, CLEC1B, OR4K14, SLC6A2, SLC29A1, ABCC8, ANG, FLT4, ENDOG, AP2A1, NLRC3, NEUROD2, CREBBP, USP8, YWHAE, DYNC1LI2, LAMA1, POLQ, APOC3, PPP3CB, TGFA, PARP9, ITGA1, BAAT, GUCY1A1, THOC2, FSHR, PLAUR, SECISBP2, ITK, ACTR3, NCDN, PTPRC, CD59, PIK3CA, AUP1, HAP1, NMI, GTF2H1, ALDH3A2, FER, CYP2C9, TEX14, IL5RA, DLC1, CAPN2, AP1S2, GNAO1, HDAC1, OR11G2, CCNT1, HOOK3, LAMP1, PDK2, CCL3, TP53, RHOBTB1, RBBP4, CCNA1, INTS8, CPLX1, PYGO2, ARPC2, NQO1, CRIPT, PAK3, OMA1, SKAP1, PSME2, P2RY13, RBBP7, IRAK2, SOX6, TBXT, RAB23, SS18L2, VPS13D, SKIL, EGF, SIRT1, IP6K3, NDRG4, POLR2K, ERCC5, CCSAP, KDELR2, ID2, SLC6A7, ANAPC7, TGFBR2, RFLNB, IP6K1, RPS8, SLC25A4, BBS4, SNRNP40, PPCDC, DNAH8, LEF1, AVP, BTBD9, PRKDC, GSTM5, CTTN, MUSTN1, CD274, NDUFA3, TAOK3, NCKIPSD, RAN, SREBF2, TLR4, SNED1, NEK6, PSMB1, FOXO4, GTF3C4, DNASE2, ABCA5, SDC4, ADAM10, PSMA1, PLEKHA1, PSMD4, MTRR, LEO1, NRCAM, ST6GAL1, ACO1, HSF4, PATE4, HCFC2, VDAC1, HLA-B, RXFP4, CAV1, PTPN12, ACAD9, GALT, KCNE3, HRH4, GNAI3, RBP4, FOXO1, SFTPD, NTRK3, DRD2, RNF41, STAT1, IKBKB, S100A10, SLC11A1, RPP21, BID, SMOX, FGF10, NES, ANXA3, TNFRSF10C, SLC8A3, PSMD14, CXCL13, SIRT6, VPS41, SLC9A3, HUS1B, ETV6, ACADS, HSCB, KIRREL3, KLF5, KPNA1, MRPL37, ACBD3, SNX4, SRF, UQCRFS1, COX7B2, HYAL2, HLA-DPB1, RPS15, STK39, CADM3, THOC1, GLI2, IL1B, PLD1, CCR5, MYH7, IL27, HES1, PLA2G1B, TMEM79, BBC3, EIF3H, MPP1, LRP1, GSK3B, MAPK14, CIB2, SLC38A6, HFM1, GIT1, NOP58, MAPK8, OPRD1, CHEK1, TRDN, CDC16, RAC2, CDK19, TAF1B, TAF6L, KLRF2, RRP8, MRPL17, AKR1C3, CPAP, CCR1, ECHS1, RAP1A, SERPINF1, KCNAB1, ANGPT4, GCA, UQCR10, PRM1, LRTOMT, HRNR, CDK5R2, MKKS, HNRNPM, OPRK1, NTRK1, TRPC1, PPP1R9B, GRIN2A, GEM, RAD1, NRBF2, OAS2, PTPN2, PIP4K2A, TUBG2, AQR, WDR19, IQGAP3, BICC1, FMNL3, SDCCAG8, NRP1, RYR1, EIF4A3, CLASP1, KMT2E, TRIM71, ZW10, CDH4, DPP4, CTNS, DLG3, DUS2, ABI1, SRSF9, CALR, LGR5, AQP7, ARFGEF3, NRGN, APOH, CERS4, BUD13, SORBS1, TXNRD1, HYAL1, PIK3CD, TNR, NUDT3, SASH1, KLK11, KCND3, CD81, SLC7A13, LIG1, TLR2, HRG, SLC25A15, KCNJ14, KCNQ3, GABRG3, SMAD3, CCR2, ARG1, TNFRSF12A, RPS20, DGAT2, CASC3, ARRB2, PLA2G10, ACTR2, RRAS2, TP53BP1, PAFAH1B1, AICDA, DLL1, ADGRG5, GRIN1, PLCB4, PSMB7, TAGLN, SNX11, PHEX, MAPK12, VCAM1, ANXA8, ACADVL, DHPS, ACVRL1, NDUFS2, DAZL, DNM2, TSEN15, RPL23A, DMBX1, ADGRB2, STX17, SLC10A4, DZIP1, KRAS, RAB3A, TRA2B, H3C6, MUC21, EPHA8, GLRX3, FGF21, NOCT, ASL, PSMD11, NNT, HENMT1, ERBB3, AQP1, EXOC4, AKAP4, LAMTOR2, LIN7C, KLRK1, KDM8, RIDA, CYP24A1, MED7, ZNF473, GP9, DUSP15, PUM2, PEMT, MIF, PLA2G6, SEMA3A, HPX, MTHFD1, CNKSR3, OR14C36, HAUS3, RASGRP4, ATP6V1B2, MAP4K2, FZD10, CRY1, NLRP10, ZMYND8, GTPBP4, NKX6-1, BUB1, GALNT3, MAD2L1, ANAPC10, ANK3, NELFE, NEBL, GALNT8, SLC26A4, CENPV, RPL36A, DNA2, SREBF1, ADCY5, DOLK, ZEB2, RND2, INHBA, NALCN, SLC22A3, SULF1, TSR3, HMGN5, PTPRN2, LRP6, ASB2, CALB2, NRG4, PMEPA1, NCOR2, FOXA1, IFNA14, KCNE5, PTGDS, TCTN2, CACNB1, RBP1, KCNK9, PCDHA3, CAB39L, PARN, PSMF1, RPS13, STIM2, ZBTB16, POLR2L, DNM3, CCR7, MYD88, HSD3B1, N4BP3, SULT2A1, SYNE4, AGFG1, GINS1, SLC38A10, TAPBP, SLC17A3, GNG8, TRAF2, RRM1, CLCN3, PLXNA4, CCL17, TSPYL2, ARHGEF28, USP44, S100A8, ATAT1, CXCR6, PPP2R5C, GSTP1, HS3ST6, GPAA1, PHKG1, MAEL, BRCA1, PCBP4, TEC, NSF, CHRNB2, SOX17, CCR3, KCNE4, INS, GDF3, PLCB2, AOC3, FGF1, KCNA5, TRAP1, ISL1, HAPLN2, GLDN, SLC6A4, NRIP1, LETMD1, SDC1, B2M, YBX3, RPS6, HTR2A, CASP1, TEF, OTC, UGT1A1, AQP2, H4C16, DMAP1, RSPO1, NDUFAF7, SLC24A4, GCDH, OR52B6, BAIAP3, PML, CCN6, CASP3, ATAD1, SLC37A4, SLC39A2, SPCS3, CHORDC1, WASF1, RPS14, CST3, PKIG, FOXC1, ARHGAP30, SLC33A2, SLC10A1, PCDHB3, ZNF189, MIOS, ESAM, CAV3, CLEC4E, ANXA11, TTL, BLOC1S2, COPG2, CELF4, WDPCP, SYT12, UGGT1, CD300LG, ATP1A2, LY86, SOCS2, EVI5L, PLEK2, SHANK3, IDE, PTH, SOS1, PHKB, THBS1, SLC27A5, SLC7A8, ADAMTS18, RIMS1, RASGRP1, TDP2, FGF19, FOXE3, AURKAIP1, UTS2, OPRM1, MUL1, ITCH, OGG1, PCSK9, ZFPM2, PPP1R15A, DTX1, PTCH1, VSX1, KIF20B, CRP, OR2M5, SNX3, NPPC, NEURL1, MTOR, FABP1, DVL1, NPY2R, ADRA2B, KALRN, SLC38A8, TRIM25, ABCA4, SMARCC1, ADRA2C, PLEC, TRAM1, TFAP2A, HMGCL, ANKHD1, MYH3, KLK10, RAB5A, PEPD, GCG, ITGB3BP, CEACAM1, CSTB, KANK1, PGM1, PHB1, ESRRA, ORC1, MUC4, ACACA, ACVR1, GNAZ, CADM1, TAF1L, CDC14A, RASGRP3, SMYD1, ATF2, GABRE, GNG12, CTDP1, ARF6, TOMM20L, ATOH8, SOD1, UBE4B, AXIN1, PPARG, PSMB2, STARD3NL, TCIM, UBA52, ANO6, AP1AR, CALM2, ASPH, PAX2, RARB, XPO1, PLA2R1, GHRL, RPN1, ZGLP1, P2RX7, PPP1R1B, SSH1, CIDEA, IRF8, RPL31, RAD51, UGGT2, CYP4V2, PLA2G2E, SS18L1, TNKS2, ADAM2, FZD5, FYN, TUBGCP3, ZNF516, FCER1A, CASP5, E2F1, OTX2, SOX4, RANBP3, APRT, GDF5, ATP2A2, SLC9A1, PHOX2B, EXOSC3, LDB1, ABL1, KCNJ2, MYO5A, CTF1, PIEZO2, ERCC3, SCD, NSG2, HADHA, SNCA, P2RX4, PLD2, STOX1, SHARPIN, TSPOAP1, SLC35C1, CD101, COLEC11, CXCL9, PPP2R2A, HOXB2, RBL2, TGFB1, SCAP, HPGDS, NRG1, WNT3A, AP2B1, OR56B1, DRGX, FCN1, SGK1, KDM4D, LTC4S, FKBP10, RPS27L, SRPRB, SNTB1, LAMC3, LIF, CXCL3, HSPA1B, SLC17A5, SIK1, APOA4, CACNA1C, RPS23, NMNAT3, RBM38, AGBL1, AR, DCLK3, STX6, FBXW5, YBX2, ICAM4, KLHL13, CAMSAP2, SRPRA, TNKS, PSMB8, RGS22, PRKD1, SFRP1, CD36, EDIL3, ANP32B, CD74, PMAIP1, VPS33A, BLOC1S6, ATR, PIK3R1, DNAJA3, DNMT3A, DMD, ACSL5, SMC3, EIF4A2, INHBB, APOC1, CCT5, PINX1, PSMC1, GRM1, XCR1, GLI3, SERPINA10, SHH, IMMP1L, RAB13, AVPR1A, NPM1, ARF4, NBN, ARTN, MINDY1, TJP1, SRI, VAV2, NDUFA12, KMT5B, TBK1, PDE4B, HECTD2, MAN1A1, TACSTD2, SSH2, NCOA1, FAM131B, LGALS9, TGFB2, EHHADH, DISC1, BECN2, USP53, PAH, SOX11, PTPRR, PGP, BCR, NODAL, LRRC46, RC3H1, ERCC1, TWIST1, MBD3L5, NPEPPS, EIF2AK3, HTR2B, SERPINE2, GOLT1B, SLC6A6, EZR, ELANE, APOE, DNAH10, OR4K2, EFNB1, IL2RA, YWHAZ, UBE2V1, KANSL1, VPS28, CASP8, ITGA2, RAB35, CLPS, COG8, CTNNA1, USP11, MMGT1, MAGI1, HPRT1, SYTL4, SPTLC1, TMEM131L, SDC3, HFE, PIGT, ANTXR1, ZNF750, SOCS3, CXCL10, CAMK2B, CLIC5, CACNA1H, HDAC3, ADCY8, FGR, ADIPOQ, CCN1, ROBO2, BUB3, SERPINA1, PTGES3, ACTG1, FZD1, CHD3, SLC4A3, GNG7, HOXA11, TMED9, IL36R, HAVCR2, MICB, GEMIN5, CNR1, IFNE, GRIP1, KRT15, MAP2K2, UNC13B, NPR3, APH1B, AXIN2, POLR2G, SEC61B, NUP133, PABPC1, PIK3R2, PANX1, SMG6, H3C12, KLF10, PPP1R9A, YWHAB, CTSV, TEX12, LRP5, SLC9D1, BHLHE41, KCNK10, OR4A16, MCF2L, SFTPC, RASAL1, FGF7, LPCAT1, UXT, PDE4DIP, COMT, KCNJ6, CPT1B, MEOX2, AHCYL1, BFSP1, VAPA, KIF1C, PTK2, NR6A1, H3C7, INSL6, FAM20C, SYK, NFKB1, TESC, GABARAPL2, SLC20A1, KCNQ4, IRS2, CNIH2, CAMK4, STAG1, IVL, GINS4, MAX, NECTIN4, HPR, OXTR, UBE2O, DLX1, PROC, FCN3, PSMC3, SLC9B1, NLGN2, TRPM1, PELI1, SCRT2, PTPN5, ALG8, HEY1, STXBP1, CRAT, SEZ6, ACTA2, BCL9L, TOMM22, IL6ST, EIF4EBP2, IPO4, TOP2A, LAMA2, LATS1, KIR2DS4, DUSP26, GCK, SIPA1L1, WDR46, SPTBN1, PARD6B, PSMB3, NKX2-8, BMP10, SLC30A4, NOS3, PDGFA, IL4, LPL, IL2, SLC27A1, B4GALNT1, SRC, TRIP6, AKR1B1, VEGFA, SERPINF2, EXOSC6, TGFBR1, PEX12, MCHR1, GBF1, SMPD4, UHRF1, YEATS4, ENPP6, RAG2, TRPC5, OR4A15, FSTL4, SCN2A, MRPL48, SMARCA1, PTGS1, LARGE1, QTRT1, PPP2R3A, CREB3L3, COX7A2L, IL10, SOCS6, CYC1, PSMB4, OSBPL1A, NCBP1, SLC18A3, SERPINE3, RBP2, DAB2, SLC37A3, NUP43, MTNR1A, TMED10, ITGB5, PRKRIP1, SLC5A6, BLM, MYL6, CLDN4, MMRN1, CYP3A5, ZC3H12A, NLGN4Y, MSX1, SLC7A11, MEF2D, GNAT3, JAK2, MED9, PRPF19, TRPM6, PTK2B, AP1B1, PPP1R1A, IFRD1, CCDC39, INHA, GABRA3, SPRY2, DNMT3B, NR1D2, SNRPE, ANXA1, TMED3, GTF2H4, RAPGEF2, TMOD1, ILDR2, PSMA6, OR5B17, H2BC15, H3C15, KLHL18, CAD, ETNPPL, KLHL3, H4C1, TH, FLNA, AK8, CDKN2B, TBCE, TDG, MADCAM1, MTHFD1L, ITGA4, CHEK2, DHRS3, HOXA6, FREM1, CAPZB, APAF1, AKT1, ASRGL1, CELSR1, DNAJB13, BNIP2, GML, TRIM37, ERCC2, PROX1, MSH2, LRIG1, GPRC5B, PTTG1, TRIP13, GBP1, GSK3A, SEMA5A, MRPL22, NUDT16, TRIM36, PTCD2, SERPINA5, ATP5IF1, LRRC8C, FOSL1, METTL15, BMPR2, GPSM2, CSF1, FOXC2, CSF1R, ARHGDIA, NFYA, FAM111A, MDM2, SLC16A8, ITGB3, CYB5R1, MCM7, RPL3L, EOMES, MACF1, IRAG2, CARD11, ST3GAL4, MAVS, ATG5, GJA1, NDRG2, NLRP3, RASSF2, TRPV4, EHD3, PIH1D2, PSMC5, CHAC1, MAN2B1, MAD1L1, YEATS2, HRH2, TNFSF12, VAMP2, DND1, ATP1A3, FANCC, PTEN, NDEL1, CCL19, DUSP1, NEMP1, VCP, LRAT, CDK5, RIMS3, TGFBRAP1, TRAT1, ADRB2, CALML3, GDF10, OPN4, NDUFC1, VAMP1, RAC1, NR1H3, F2R, GLUD2, PRDM1, CCL15, ACTN2, KCNH4, SGCZ, CHCHD5, ACOX3, PDS5A, ACOT8, CCND3, SOX9, BRAF, GATA3, KLF2, BMP7, CRADD, TSHZ1, IFNA6, ANO9, RPL34, PLCXD2, THEM4, ATM, FXYD4, HMGB1, CYP39A1, GIP, SUN1, BBIP1, KIT, SLCO1C1, DLG1, PELP1, SNX14, CCL4, NFKBIA, ITPR3, STAT5A, ATG13, UBE2N, FZD9, HMGA1, GNRH1, CARD9, DRD3, UBB, MIB1, MYH6, SLC30A6, H3C2, CLIP3, TRIM67, POLR2D, PRDM15, VNN1, MDFI, ADCY2, GBX1, SRSF6, HHEX, CHPF2, CASP2, ATP5MC3, SEMA6D, GCLC, RAB2B, HAX1, TRMT112, PSMG2, AGER, GPC3, P2RX2, SHROOM4, RTEL1, TUBGCP4, DHX34, CDC20, MAPK8IP1, DDOST, TNIP2, CD27, TNFRSF1A, AZIN1, SMARCA4, SHROOM2, JPH4, MRPS26, UFL1, CPB2, ARRB1, REC8, GRHL2, TRAPPC4, DAND5, MMP9, PARP1, SOD3, AK1, RBM22, TAF5L, TIMP2, CLIC2, PPP2CA, XYLT1, ANO5, NOTCH1, SLC2A1, NIM1K, SFXN2, IL6, CUL1, BTN2A2, KAT2A, BBS7, PLA2G2C, MDH1B, COL5A1, RHOB, NTS, KCNK12, GNG13, PSMB9, STOML3, NSD2, SLC15A1, BIRC5, RUVBL2, LRP8, ZFP36, CEBPB, GGT6, BPIFA1, SPARC, SEMA3G, GTF3C5, PODXL, GNGT2, CBLC, OR5B3, PTGIR, SRSF5, CIB1, LMNA, NME7, ELP3, FGF2, ING2, RET, CACNA1A, KRT38, PLA2G7, SLC25A25, SIAH1, GATA2, SEMA3B, EP300, RTP5, LCP2, FEZ1, JAK3, DLGAP5, MC1R, PRKCZ, NPLOC4, COX6A2, AKR1C2, SMAD5, HBE1, KANK2
Column: pone.0200003.s006.txt--Unnamed_97

Paper: PMC6049916 (part 35 of 145)
